Source: Rummagene, which extracts columns of genes from supplementary tables. Genes are given as human symbols even where the study used another organism, and not in the table's order.

Genes (79): ANKRD17, KPNA4, SCYL2, H2AC14, DNAJC1, GLG1, TLE4, BACH2, SAT1, ZFX, TAS2R4, PTEN, MARCKS, PURA, LCOR, HUWE1, WSB1, HECTD1, THOC2, GTPBP2, BBX, DDX3X, KLF13, CNOT6L, DESI2, NIPBL, PPP3CB, QKI, ATP2B1, NEMF, PDLIM4, ZNF45, FUBP1, HOXC6, MFN1, KPNA1, KMT2E, SRRM2, DDX42, HAPSTR1, IQGAP1, EIF5, FAM76B, TOB1, WIPI1, WASHC4, MTDH, SF3B1, TOP1, COPA, ZNF148, MOSMO, SNX13, ZBTB20, TUT4, JAK3, MACROH2A1, CASK, ZFHX3, ALYREF, UBN2, TNPO1, ATXN2, ITCH, TNPO3, WAC, LCORL, NUMA1, WNK1, RAP1A, MLLT10, CXXC5, PIKFYVE, RBFOX2, RAB6A, ZFR, GPHN, SP4, BRD2
Column: supp_dks507_dks507supp_table.xls-Sheet1-Supplementary_data
Caption: Supplementary Data

Paper: PMC3625431
